Paper: PMC10014383
Gene lists read by software from the paper's tables and supplementary files (Rummagene). Names were converted to human gene symbols, whatever the organism studied; row order is not kept.

Column: mmc2.xlsx-Liste_VUS-Gene_name
Caption: Supplementary material(xlsx)
Genes (24): LMX1B, COQ2, HMBS, CFH, UMOD, DSTYK, COL4A4, ANLN, FAN1, CFB, CFI, TMEM67, PKHD1, RPGRIP1L, APRT, ITGA8, SIX5, WT1, WFS1, COL4A3, GREB1L, COL4A5, ALG8, HNF1B

Column: mmc3.xlsx-Sheet1-Gene_name
Caption: Supplementary material(xlsx)
Genes (46): SLC12A3, JAG1, NPHP4, TTC21B, SLC12A1, FAM20A, MAFB, HNF1A, HPRT1, ABCC6, HMBS, CLDN16, BBS4, SOX18, FAN1, COL4A4, CFH, PKD1, AVP, PKD2, KCTD1, SLC5A2, SLC22A12, ATP6V1B1, COL4A5, NPHP1, TREX1, INF2, BBS12, TRPC6, COL4A3, TSC1, NPHP3, NPHS2, PKHD1, WDR19, WT1, SMPD1, PAX2, SLC3A1, AGXT, MYH9, UMOD, MMACHC, MEFV, CLCN5

Column: mmc3.xlsx-Sheet1-Gene_Name_2
Caption: Supplementary material(xlsx)
Genes (15): PLIN1, COL4A4, OTOF, CLCN5, NPHP4, COL4A5, PKHD1, GRHPR, GANAB, CFH, COL4A3, ACTN4, ACTA2, ABCC6, ACSF3
